Source: Rummagene, which extracts columns of genes from supplementary tables. Genes are given as human symbols even where the study used another organism, and not in the table's order.

Genes (6): AIM2, SLC25A5, PCSK1, PDE11A, CAMKK2, SNX16
Column: fendo-15-1334342.nxml-Table_2-Gene

Genes (51): SH2B3, CSGALNACT1, LDHB, PCSK1, RFC3, ARAP2, GOLGA6L2, BCAS3, TRIM64, MUC6, CUBN, SLC25A5, PRAMEF15, OR5H15, FREM1, RASSF6, RBMXL1, ZNF717, MPP2, OR51S1, ARIH2, MYORG, AGAP6, KRTAP5-6, KIR3DL3, PMFBP1, LOXHD1, PET117, MYO6, DNAH1, S100A1, OR4F21, ANKRD36, PDE11A, GPRC5A, PRAMEF12, SNX16, AIM2, PDIA2, RASA4B, HLA-G, PRAMEF33, OR4D6, B3GLCT, CAMKK2, GOLGA6L9, MUC3A, ADAMTS10, RTTN, SLC25A10, DNM2
Column: DataSheet_1.docx-0-Gene

Paper: PMC10925648
